Paper: PMC12839195
Source: Rummagene, which extracts columns of genes from supplementary tables. Genes are given as human symbols even where the study used another organism, and not in the table's order.

Column: biomedicines-14-00137.nxml-Table_12-Gene_Symbol
Genes (10): ARID1A, CAMK2A, MTOR, CREBBP, SMARCA4, AKT1, POLR2A, HDAC4, CACNB1, GRIN2B
